Source: Rummagene, which extracts columns of genes from supplementary tables. Genes are given as human symbols even where the study used another organism, and not in the table's order.

Genes (6): HNRNPA3, TOM1L1, UTP18, SCRN2, WRAP53, FASTKD1
Column: ajas-31-10-1565.nxml--I_fiber_type
Caption: and SSC3 within QTL regions associated with diameter of fiber types IIA and IIB (**Table 5**)  Genes obtained after transcriptome-wide association study mapped to QTL regions related to percentage of fiber types I, IIA, and IIBRGP1IKBKAPTTLUXS1IL1R1MAP4K4NAGKPCYOX1EFEMP1MTIF2FEZ2CRIM1HDGFPAQR6RFX5ANAPC7PPTC7AP1B1MTRARV1RAB4ASUPV3L1FAM45ATACC2PAF1

Genes (18): CNP, QNG1, APIP, MTARC2, VPS36, DEGS1, RPS13, CCDC28A, ZNF385C, KCNQ5, NRP1, TUBG2, DHPS, C1orf115, ODAD4, NKIRAS2, RABIF, MAP3K14
Column: ajas-31-10-1565.nxml--QTL_ID_1

Genes (14): EXOSC1, PPTC7, ARV1, SUPV3L1, GOT1, AP1B1, RAB4A, WRAP53, ANAPC7, MTR, TACC2, DHRS7C, DENND10, VPS36
Column: ajas-31-10-1565.nxml--Unnamed_9

Genes (12): ANAPC7, RAB4A, TACC2, ARV1, MTR, SLF1, AP1B1, SUPV3L1, DENND10, CAST, PAF1, PPTC7
Column: ajas-31-10-1565.nxml--SSC_1

Genes (25): TTL, NAGK, ELP1, TACC2, PAQR6, SUPV3L1, UXS1, RAB4A, RGP1, PPTC7, MAP4K4, HDGF, RFX5, MTR, MTIF2, PCYOX1, AP1B1, CRIM1, IL1R1, ARV1, EFEMP1, DENND10, ANAPC7, PAF1, FEZ2
Column: ajas-31-10-1565.nxml--SSC_2

Paper: PMC6127584
